Gene lists read by software from the paper's tables and supplementary files (Rummagene). Names were converted to human gene symbols, whatever the organism studied; row order is not kept.

Genes (7): BAD BCL2 CASP3 CASP9 CCND1 H6PD NUCLEOLIN
Column: pone.0089400.s001.docx-0-Gene
Caption: 7900 heat-cycler sequence detection system (Applied Biosystems) using specific previously-validated primers (Table S1 in **File S1**)  Table S1. qPCR Primer sequences; Table S2. Primary antibody dilution and detection details.(DOCX)  Click here for additional data file

Paper: PMC3930728
